Paper: PMC12356585
Gene lists read by software from the paper's tables and supplementary files (Rummagene). Names were converted to human gene symbols, whatever the organism studied; row order is not kept.

Column: ja5c08788_si_001.pdf-3-Reference
Genes (11): RPS18, RPS13, RPS17, RPS15, RPS20, RPS19, RPS21, RPS23, RPS16, RPS24, RPS25
